Gene lists read by software from the paper's tables and supplementary files (Rummagene). Names were converted to human gene symbols, whatever the organism studied; row order is not kept.

Genes (5): ARID1A, FAT4, IRF2, PIK3CA, TP53
Column: 12885_2019_6002_MOESM1_ESM.docx-0-Gene
Caption: targeted sequencing to detect the incidence of mutations in six selected cancer-related genes including ARID**1**  Selected cancer-associated genes (DOCX 17 kb)

Genes (6): ARID1A, FAT4, HNF4A, IRF2, PIK3CA, TP53
Column: 12885_2019_6002_MOESM7_ESM.docx-0-Gene_Name
Caption: identified in all the samples (Figs. 1 and 2, and Additional files 5, 6, **7**)  List of genes with insertion and deletion (DOCX 19 kb)

Paper: PMC6686555
